Paper: PMC12125384
Source: Rummagene, which extracts columns of genes from supplementary tables. Genes are given as human symbols even where the study used another organism, and not in the table's order.

Column: 41598_2025_3788_MOESM1_ESM.docx-1-Symbol
Genes (9): IL10 IL13 IL4 IL6 MMP3 MMP8 MMP9 TIMP1 VEGFA

Column: 41598_2025_3788_MOESM1_ESM.docx-2-Symbol
Genes (8): CCL2 CCR7 CD163 GAPDH IL10 IL6 MMP9 MRC1
